Paper: PMC5342040 (part 5 of 6)
Source: Rummagene, which extracts columns of genes from supplementary tables. Genes are given as human symbols even where the study used another organism, and not in the table's order.

Column: oncotarget-07-74120-s002.xlsx-2_Cell-Gene
Caption: in Figure 1A and 1B. The greatest activation wave was found at 8-cell stage (**Supplementary Table S1**)
Genes (812): STMP1, LEO1, KIF18A, CELSR2, ESD, AP3B2, LINS1, WDR87, FAT1, NABP2, GALNT6, CWC25, EMC3, SFRP2, ELMO1, BBS7, ITGA4, LTF, ZP2, XPOT, BMPR1A, DYNC1LI2, NUP107, PLEKHG2, INTS4, SPTAN1, IFT22, METAP1D, SLC25A24, UBTD2, CERS5, GJD2, SLC25A11, RNF31, MYPN, GMPS, TFF3, SYAP1, GNE, RBFOX2, IMPA2, ITGBL1, BLCAP, USP32, PDCD1LG2, EIF4A2, SMC1A, ADCY8, ISL1, NAT1, SLCO1B3, HHAT, TBCE, PAPOLG, PSRC1, ZNF177, MARK4, GNB5, MCU, ABCG8, COPB2, CPNE2, CLU, PAMR1, SNAPIN, MCPH1, ITPK1, AKR1B1, PDCL, CFI, ARFGEF2, THTPA, AREG, COL15A1, OPA1, PIGP, LETMD1, C5, OGDHL, ZNF529, LSM2, NR4A2, HYCC2, CAPRIN2, EPB42, COA1, CREM, MGME1, OSBPL6, SLC25A16, TANC2, TEK, HYOU1, KIFAP3, PARD6A, RNF43, MFN2, MRPL52, DUSP3, CYB5R4, FHAD1, SLC12A3, GGT6, MARK3, MB21D2, FABP5, NUBP1, PGS1, GCNT3, DOCK5, PIGU, CAMKK1, PRRC1, DCAF1, NCOR1, OCIAD2, CA5A, PARP4, RHBDD1, CRIM1, NELFA, RILPL1, NKIRAS1, GLOD4, RNF183, MT3, GAD1, TMEM41A, RAB11B, EPB41, TAOK3, BBS2, PLCB1, KLHL8, SLC6A14, ZNF354A, AKT1S1, GPX2, CLCA1, DNER, ZWILCH, CXCL17, RBP4, ZNF532, MEIS2, ZNF549, EHBP1L1, CPOX, SUGT1, TOMM70, TM7SF3, SULF2, BLZF1, MBOAT1, IFT54, PRDX1, TSTD2, CHIC2, TCTN1, ASB8, DNAJC6, MAP1B, EHD4, UAP1, STAT2, TAF5L, AARSD1, FNDC3B, TMC4, SPRY1, FRMD3, LPCAT4, IBSP, MANEA, SH3GL3, COPS4, TOMM34, CRY1, TMEM179B, NDC80, SLC38A11, SDHAF3, ATG4A, CNNM3, PRKAR2B, BCL2, HTRA1, TMEM178A, SNX11, ZFPL1, FGD4, EMP1, ATXN7, NABP1, VPS53, CDC25B, TBL1XR1, EPB41L3, ST8SIA4, CREBBP, GLYR1, VNN2, LBP, RHOD, LDHC, NIPAL2, SFSWAP, NTS, CARM1, KLF11, MIER3, NSRP1, MYO1C, UXS1, DENND2B, PLK1, PMS1, KGD4, USP18, NCOA2, EP400, THBD, PARVG, CENPF, CCT2, CLGN, OSMR, NUP62, MYO5B, ACTN1, PPP2R2B, ERRFI1, MYO6, RAB32, UPK1B, CCDC88A, DLG5, FNTA, UCP3, CASP1, ALCAM, TDP2, INIP, DARS1, LRTOMT, VKORC1L1, BCL6, ANAPC13, TMEM218, KIF3B, CBLB, SLCO1A2, SLC51B, CNIH4, EPC1, PTPRR, UBE2L6, APOD, AUTS2, VAMP7, KRAS, PDHX, GTF2A2, UCHL3, SYCP3, PUS7L, DENND4A, ATP2B1, CREB3L2, DOP1B, MCM3, DHRS12, CCR9, SMYD3, STXBP3, CUEDC1, SCRN3, PSAP, ACMSD, TBCA, CAPN3, ELL, ZNF624, OLFM4, SGO1, FOXO1, FBXO44, USF1, PIGR, LSM1, TSPAN1, MCM2, PAAF1, AKR1A1, OSGEPL1, ARHGEF12, ZNF22, SHC1, YWHAE, CUL4A, MAPK1, HDGFL3, MYOZ2, FOXP2, NF1, KCTD14, ELF5, MOGAT1, PPM1L, ACSS2, PDAP1, GNA14, TCEANC2, SMAP1, STAU1, NSG1, SCG5, CYP4B1, DCUN1D1, CES1, ZBTB43, MED1, RAPGEF3, NAALADL1, VGLL4, PAEP, PEX11A, RDH12, DYRK1A, WBP11, PPL, CNOT2, USP6NL, M6PR, APOO, CFLAR, LRFN5, TK2, CFL2, CHST11, RIGI, PLXDC2, CPE, SAP130, HEPACAM2, SLC4A4, TAX1BP1, PRKG1, HTR5A, STC1, MSLN, DENND2A, ANK2, POLA1, DNAJC13, MLH3, ZUP1, VPS39, ATF7, KRIT1, FER, ACTL6B, RASA1, TRAM1L1, WNT2B, CA6, UFL1, CSH2, TMEFF1, PSMA4, RBM17, IGFBP3, RAB27B, SYT4, NSMCE1, RMDN3, GALK2, RBM34, ZNF618, MLLT3, KLHL42, PIR, CDH23, UTP23, CDCA7L, MECOM, FAM174B, ACVR2A, FOXF1, NAV3, TSC1, LRCH1, VTA1, PARP8, CEP41, SMAD3, CDK5, ERAP2, VNN1, RGN, ROPN1L, ITSN2, MAP4K2, HSD17B13, CERT1, TCEAL4, DHPS, RFC3, TMEM38B, SAR1B, AFTPH, DPH3, EFHC1, POLR1G, RAPGEF1, IP6K1, TIMELESS, SORCS3, SLC35E3, LARP7, TANGO2, ATXN3, TUBGCP4, NPRL2, FOXA1, HOMEZ, GOSR1, GORASP1, SH3GL2, NUP155, CTTNBP2NL, ZBED5, AGMO, NCOA6, PJA2, WIPF2, BTG2, ZNF181, PDPK1, TSPAN33, PRSS2, ZNF143, CCNT2, PIK3AP1, BAG3, PTP4A1, RORA, BPIFC, SLC23A2, DTWD2, NOSTRIN, DHX58, ZNF652, DRC7, ADAM19, SMS, EIF5B, RORC, PPFIBP2, SMIM14, CUX2, PPP4R3B, KCNE1, ALOX12, CNTRL, NXN, HERC3, DLST, METTL14, MC2R, VPS33A, CTNNB1, WDR3, SEC22A, PLA2G12A, FGFBP1, AGMAT, NME9, EPHA2, AQP4, RETSAT, CDC42BPA, BMPR2, HSPBP1, DMBT1, VAMP2, ZFAND3, CLDN10, SRL, ROR2, ANAPC7, PRR15, HEXIM2, MXD1, SERPINB1, EZR, S100B, RTN3, F13B, INPP1, TGFBR1, ESYT1, ACO1, CHRM3, APLF, ABLIM3, GOLM1, DYNLT3, C8B, CNBP, CTSO, BPNT1, WIZ, PITRM1, RIOX2, CFB, CAND2, STK10, SFXN4, MBD5, SLC18B1, HMBOX1, XAF1, DKK3, FRY, TRAPPC8, FAIM, SNU13, MLN, PROK2, PSMB8, DPY19L3, ZNF184, HCFC1, CNOT10, HMGN1, EPRS1, LSM14A, PLEK2, SMYD2, PHF20, KRT4, SH2D1A, NDST2, CTDSPL2, DMAC2L, PGAP1, NXPH1, PEX2, SLC7A9, TTC39A, ACAT2, CEP128, SLC16A13, INTS6, CDC5L, DECR1, PAFAH1B2, GJC1, RHBDL2, LMO7, GINS2, PPA1, ALG6, CD200, SORBS3, NETO2, RDH10, SEH1L, CLINT1, WFS1, COBL, FSD1, GABRA3, SHLD2, CPSF2, DYNC2I1, CNTLN, ANAPC10, MLKL, RERE, GABRG2, TMEM204, CD52, UACA, ITPR2, USP7, RAB3D, HEATR5B, RASSF3, SRPK2, LRRC71, SEC22B, GNAO1, ATP8A1, DDX10, TOR1AIP1, SOD1, QSER1, DRD2, HACL1, GCLM, NFIA, FBXO40, FMO3, BTBD7, STAR, LIMCH1, RASA2, MPHOSPH8, LEF1, SLC5A3, LAMB3, RSBN1L, DUSP10, PARP12, PTRHD1, CSDC2, ZC2HC1A, CDC37L1, RGS3, SYTL4, POGZ, COX20, TM2D3, STIM2, ZP4, APOH, USP53, PHC2, POLR2A, STAP2, KLHL41, IFNAR2, TIMM9, ARMC12, HDGFL2, RAD50, HYDIN, GATM, CDHR1, IRF6, OMA1, SELP, CALCOCO2, GOT2, KDR, COG5, BICD1, LNPK, NUCB2, ABHD17B, CPA5, RSPH10B, MRPL14, CADPS, ITGA2, PLEKHA8, CNGA3, SLC6A4, IMPG1, PLP1, CEBPB, FAM114A2, TPMT, STYX, FBXL17, TDRD7, PLAC8, PPARG, CAMK2N1, CLDND1, IFI6, NAF1, FHIT, ATXN2L, STXBP1, RAD51B, CD4, NUTF2, ALG14, PGLYRP1, RPAP1, SIRT3, SGF29, ETV1, PTPRG, ALDH9A1, NDEL1, ALKBH5, NUP35, JARID2, PLA2G7, GCA, AQP5, FBXL14, SPICE1, DDX20, HSBP1, FREM1, DNAJC9, BCAS1, ARIH2, CCNH, PCNX4, HNRNPU, PODXL, SLAMF1, VLDLR, TG, MAGOHB, CUL3, MADD, PDE6C, EGLN3, SKIC3, FXYD3, SH3BP5, HES1, NUDT2, CMC4, TIMD4, ACSM3, SPTSSB, ATRN, ESCO1, SFXN1, UBN2, MALL, IL10RA, AKAP1, NPR2, ANKRD46, TSPAN19, ZRANB1, ANTXR2, NVL, CUBN, SLC12A8, JAK1, NR2F1, KIAA0232, NLRP5, ZFP36L1, RANGRF, YIPF4, NTN4, HAS2, ARID1A, SEC16B, ABI2, GPRC5A, CRLF3, PACRG, GDF3, SMC2, ELF1, TXNIP, PSMD11, FBXO7, EIF3E, REG3A, BCL2L14, RAB9B, KIF19, CMTM8, ARSK, AGR2, MPDZ, GSTM3, SLC25A26, TCP11, FNDC3A, PSD4, SLC45A4, LIN37, PFDN1, PLA1A, CTRC, KLHDC10, OCEL1, APAF1, TBP, DNAAF11, HCFC2, AZGP1, PLRG1, GSDMC, CREB1, DTX2, CNTNAP2, HHEX, PPP1R2, GIT2, B4GALT6, CHAF1A, CERS4, TLR5, KCNN3, PHKA2, UTRN, MAFG, DNAJC7, MAPK10, NCAPD3, PLAAT1, FMO1, MTIF2, SNRPB2, FNTB, DZANK1, PCSK1

Column: oncotarget-07-74120-s002.xlsx-4_Cell-Gene
Caption: in Figure 1A and 1B. The greatest activation wave was found at 8-cell stage (**Supplementary Table S1**)
Genes (1291): PREX1, S100A8, TXLNG, ZNF397, SP100, ANKRD34A, CDK17, PLK4, FSHB, UBE2Q1, TBPL1, FUT9, KNOP1, LTV1, PIP4K2A, GAS7, OSBP2, SLC30A4, STX17, FLOT1, TLR3, AFG2A, DNAI7, NPLOC4, ITGAX, GSK3B, RSPH9, GNL1, ADGRG5, LAPTM5, SMARCAL1, HNF1B, RAP1GDS1, KIZ, NECAB2, RRAGC, GSS, STX2, SSB, RBM24, ZNF629, SNRNP40, ITGB6, MIA3, CP, NFATC3, ABAT, PIK3R5, PILRA, CH25H, VPS26A, FRG1, VPS26B, SLC10A3, BANP, FLAD1, RNF166, CD244, SFTPD, RARRES1, NPTX2, NUDT10, TRAM2, MSMO1, SNRNP35, PPY, LRCH4, DIRAS3, NARF, MS4A1, RANBP9, SLC13A3, EFHC2, RFFL, FAM43A, CD44, DOK2, GOLGA7, LZIC, MLPH, LST1, PATZ1, PHYHIPL, ADTRP, FBXL5, VIPAS39, DDB2, RYR3, ANKRD13A, CEP72, LMAN2L, DTNBP1, ZYX, FMNL3, POFUT1, ERC2, ARHGAP27, MR1, DNAJC8, USP28, ENPP1, ASB11, GPAT4, CRYAB, CYRIB, HSPA5, FMO2, SPCS1, GFRA4, WASF2, PLEKHB1, PNRC2, SERINC1, MOB3A, RGS12, DNAJA4, GPC3, STEAP2, TIPE3, LRRC8C, DMTF1, RAB2A, PDSS2, TAF2, ABL1, RNF40, NISCH, PEX14, HDLBP, EIF2B4, FAM107B, PMCH, MC4R, GGT7, PINX1, PLXDC1, TRPV2, FLOT2, STRADB, VCAM1, CCL2, TRIP4, DAG1, CCDC25, RGS10, RAD23A, DAPK1, SNAP23, BICDL2, COQ8A, WDR48, ICA1, ZNF622, CCDC22, NEIL2, NPEPL1, RFC4, BLMH, MPHOSPH9, GIGYF2, CNP, PRKACB, GPC4, RGL1, LGALS2, TTLL4, LMBRD1, ETS1, BCL2A1, SLC35E2B, CTBP1, EXT1, MAP7D1, KCNJ15, MRPS9, UBE2E2, SRP19, APBB2, CRHBP, NDRG4, FAM111B, MAEL, GDI1, SNW1, COL6A2, MAGEL2, CCR1, GABRB1, SMURF1, NFIL3, TMIGD1, ACLY, CLP1, DNAJA2, CXCR4, CLK2, HHIP, LTBP1, GDF9, TMEM167A, STX18, BCAP29, ARMC1, GPATCH1, ZNF830, LHCGR, EIF4E, RIT1, GCNT1, ZNF691, CAMLG, PIK3C2G, GLUL, ATPAF1, SKAP1, FGD1, KDELR3, TADA2B, DNM1, ADAP1, CNEP1R1, ULK4, ICOS, NCAPH, NOAZFP, CLN5, ZNF34, RNF34, TRIM32, CHGB, IRS1, USP11, TGFB1, PELI1, FBXO15, LATS2, GGNBP2, ACADSB, WAC, ZC3H7A, PID1, HACD1, AGPS, SP1, USP8, DEDD, ZMYND8, TMEM140, NRXN2, R3HDM2, GPATCH11, GRB2, ADGRE3, DCAF12, RIOK1, S100A12, CYP20A1, BANK1, ZNF292, SEC61A2, ABRACL, COA7, DERL2, KALRN, SGCE, TMEM161A, ZNF746, TDRD3, CBX8, ARHGAP29, DLG2, PRDM2, ALKBH2, ZFAND5, LRRC8E, PSMD1, CISD2, CHURC1, FLI1, EXOC2, RGS22, SAYSD1, SLC4A1, SIGLEC10, KTN1, BAHD1, TBKBP1, CD72, MAPKAP1, LRRC59, RALBP1, IL21, RASGRP2, SUGP2, CSF2RA, PPP1R3D, PSMD12, ARAP3, LAT2, SPECC1L, SLC30A1, ARHGAP22, LOX, CACNA1H, MAP2K3, BRK1, PDE1B, PDP1, SEC24D, CYB5A, DMPK, ZFP69, IFIH1, FGF8, ENOX1, NCSTN, FNIP1, SLC25A13, NHLRC2, CALM2, GTF2E2, SRGN, COMMD8, RAD18, RNF20, NCK1, SIPA1, B3GNT3, HK3, PARVB, SLC4A1AP, MYBL1, CYBB, HMGB3, CD276, AGPAT3, CXCR5, TDP1, PRPF3, TNC, CCL3, HSPA1A, TCF3, ASTN2, FBXO3, CACFD1, UBE2V1, STRADA, ARF6, FASTK, CD180, TRIO, GDI2, AMBRA1, RABGEF1, FBXO34, CD33, NPNT, PRPF4, MCTP2, CPTP, GHDC, MEIS1, SWAP70, CHMP7, KIF3A, TBC1D9B, TXNDC15, PPP1R21, GOLGA1, RASGEF1B, NRP2, ARL6IP1, IRAG1, FBXW11, ZNF362, FN3K, KIR3DS1, TCHP, UBFD1, PDSS1, PARN, CWC15, TSKU, VPS8, AURKA, YJU2B, TAF3, EYA3, TSPAN5, CD3G, MAD2L2, TIFA, MEGF9, USP2, PGRMC1, NAB1, TSPAN13, CCL4, IST1, FAM81A, FEZ2, MECP2, LHFPL2, ANKRD17, HDAC11, TRPV6, KIAA1143, TSEN15, NCKAP5L, LRRC25, TLR4, SLC5A1, CNOT8, NUSAP1, MGAT4A, MYOC, CD34, MLH1, AGTR2, SORCS2, TAFA1, PKP4, WDR5, DDIT4, MSR1, IL1A, DNM3, KAT6B, STX4, FOXK2, CD209, BCAT2, CASR, RAB5B, ACBD4, TRIM25, LRRFIP2, ARL2BP, CDK7, CD99, EIF1B, DGKI, NRN1, ACTR6, ABCB1, FXYD6, FAM149A, FAM50A, NUFIP1, ZNF623, MATK, ZNF786, FXYD5, ANG, SPG21, GYG1, PYGM, THOC1, DLGAP4, TYR, MITD1, ATG5, TYROBP, SYF2, THAP9, NCDN, FBXO32, REEP2, TUBB1, CRYGB, CEACAM1, PSME3IP1, CKAP2L, HOXD9, TIMM44, RBMX2, IRF2, CNIH1, DEPDC7, FERMT2, FAM161A, TTR, TOR1AIP2, SNTA1, EDN1, CNNM2, CAMK2G, MOSPD1, SYNE4, KDSR, PGM5, DRC1, CDC73, NFKB2, COPA, TPP1, TBCEL, RNF220, CHST10, FLRT1, ZC3H18, RBM15B, ALX1, EXO5, RCAN3, ITGB2, CD74, DYNC1I2, TESK1, KANK1, CFAP91, EIF4A1, RNF217, B4GALNT1, TRIM26, ARHGAP32, IL34, DHRS1, NCF2, MPEG1, SRSF10, SNX12, HACD4, LATS1, IKBKB, UBAP2L, RNF144B, COL4A4, VAT1L, RBBP5, ORC3, TRNT1, DCTD, RGS16, PLIN2, NCKIPSD, ENTPD5, BLK, CYTH1, CHAMP1, MTFR1, NAGK, ABCD3, RSRC1, ZDHHC13, HNRNPC, SMPX, WDFY3, TONSL, FBXO45, SS18, TRIM6, ZNF398, ZFYVE1, FKBP5, TPCN1, ZSWIM7, SDSL, INPP4B, CDHR5, USP30, INHBB, MED27, TNF, CIDEA, MAGIX, MARK2, DNAJA1, PANK3, SRGAP1, TANK, GSAP, GALNT13, IKZF2, EEF1AKMT3, TMEM35B, XIAP, UBE2D1, FAN1, ZKSCAN5, ADAR, SLC11A1, GATB, IGSF6, IGSF23, MEMO1, LIAS, TECTB, IL15, INTS10, RAB6A, PRR13, HRH1, ARIH1, TMEM119, SMARCE1, HSD17B14, AFG3L2, MFN1, PYGL, GDAP2, ZFX, MRPL37, CTSS, AAK1, YME1L1, WRNIP1, CDC6, CASP2, APOBEC3A, PPP3R1, RNASE6, ATOSA, POLR3K, TOP3A, KPNA2, BRD4, CXCR6, CTSK, PTPRC, UBE2E1, RFK, ATF2, CBS, IL2RA, TVP23B, LIG3, LYZ, YBX1, TRAF3IP3, ASH2L, MYO1B, FHIP1B, SVIL, CHRNA7, ABR, FLII, ASAP1, CAPZA1, ASCC1, CENPO, ARL4A, SLC48A1, SRP72, IP6K2, LRCH3, AP1M1, AIF1, PSMB10, GOLGA7B, SLAMF7, ALB, ATP2C1, SLC25A17, WDR41, LMBR1, FXR2, CORO6, LY9, IWS1, MED24, TGFB3, PIGB, IFIT2, CYBA, IER3IP1, TMEM39B, LAD1, IL12B, C1QC, RND1, PSTPIP1, LYSET, DPP4, RAP1A, PDE5A, OPN1LW, FOXM1, CCSER2, CPNE5, MCM4, ZNF24, RALGDS, TAB3, UBE2N, FAM151B, ARHGEF39, JAML, ADO, RDH11, MAP2K7, TNFRSF1A, USF2, HMGXB4, SELENOM, KCNA3, HDGFL1, APOBEC2, FABP3, TBC1D8, RIPK2, SNUPN, TMCC1, RRM2B, MZF1, GPHN, PSEN1, COG2, IGFBP1, PSIP1, RAMAC, LNX2, ZFR, EFNB1, UFM1, SLA2, ABLIM1, CCR7, CYB5B, WDR54, RNF2, MPHOSPH6, DEPDC5, SPNS3, PWP1, NEBL, FLNC, ANKFY1, SNRK, POLR3C, NUP54, TOX, TCF19, STT3A, ENTPD6, PROCA1, ATP2B4, SYTL3, ARF3, DENND5A, SYNGAP1, GPS2, RHOT1, TBC1D5, ENPP5, MAU2, CDCA2, ARMC7, ARL6, IRAK1, HNRNPUL1, ZNF568, CCDC93, SPATS1, NCALD, TMEM106A, TRIM52, IPO11, SSBP3, GJB2, FGF12, GPR173, MAPRE2, MT1A, TREM1, ENTPD4, CALR, ARID5A, VPS35, RMND5B, PKNOX1, NAPEPLD, CYFIP2, CNN2, RACGAP1, PPP2CA, SOX2, AMY2A, GMIP, RAB18, PRKAA1, LRP2BP, PVR, GNG12, SHOC2, CHPT1, NUB1, ZMYM5, SNCAIP, C1QTNF6, BRD3, CDC25C, PANX1, GMPPA, CCR5, PLPP1, RMDN2, STRN, LTBR, PER1, RAB6B, REPS2, RGS1, PABPC4, FKBP9, XXYLT1, CHAC1, IFNAR1, GNPAT, RGP1, THOC5, PLCL2, SYT9, GAS2, CYTH4, RASGEF1A, CLPTM1L, SIX3, ALOX15B, RWDD2B, DNAJC14, LCP1, HNMT, UBLCP1, PARP9, AGAP3, DEFB4A, TXNL4B, SLC22A9, VIM, CLIC6, DCAF8, S100A4, BICRAL, CS, RABGAP1L, HAUS1, FEZ1, SART3, NIPSNAP2, BLOC1S5, TRIB1, ELOVL5, ERMP1, OLFML1, TTC1, CCDC69, SLC17A9, CAVIN2, EHMT1, MEAK7, IL4R, ACVR1, MRTFA, LBH, MPRIP, EPB41L4A, HOXA4, STK3, WTIP, VSIG1, COLEC12, ORC4, OSBPL10, RWDD2A, NOS2, CDH13, GRIPAP1, PPP6C, GFOD2, METAP2, SPATA24, WDFY4, CELF1, GORASP2, TTC3, NR4A3, EMILIN2, ACOT9, KIF3C, B4GALT4, AGGF1, GARRE1, ARID5B, CTNND2, IL1RAP, ZDHHC3, HOXC13, SNX10, PDE6D, LIPA, HAUS5, TMEM185B, DNM1L, FCER1G, SPIRE2, UBA3, ZNF304, FES, GPD2, TSPAN18, CTSB, KHK, EEF2K, SFT2D1, BMP15, ERLIN1, POLD3, EIF4H, PPP1R26, SRBD1, CHCHD3, POLI, SYNRG, AK4, SH2D2A, NR3C2, IFT46, SH3RF1, FOSL1, PABPC1L, COX15, PLEKHB2, MAPDA, MTHFD2, GEMIN2, PF4, GLCE, OPALIN, ATP1B1, SMARCA2, TPST2, PPP1R13B, CEP250, SH3GLB1, PNN, SCML4, CPEB1, EXOC3, RAD52, CACNB3, LDLRAP1, CLEC14A, TFB1M, FLT4, CCDC92, EMP3, JOSD1, SUMO1, CCNA2, CACNG2, TTC4, ZNF75D, ARID1B, MELK, GKAP1, PRKCH, NPY2R, MFF, TACR1, MBNL2, SIRAL1, BORCS5, SLC46A2, BAIAP2, YWHAZ, DPH2, NFAM1, ZBTB8B, RRAGD, ZCWPW1, MAL2, HTRA4, MDM2, H3-3B, NUAK2, EML2, RFX5, CDK8, NMD3, CTPS2, RABL3, DVL1, TLE4, GPR161, ARHGAP42, PIK3R1, ZNF569, BRD9, LY75, KCTD9, TBC1D1, BMPR1B, BHLHE40, PAX8, ME2, SPAG9, APOE, BBS4, FBXO31, TM4SF1, NAA60, TTC9C, PHYH, LIN7C, SRRM2, ANP32E, TMED6, TMEM156, FOLR2, CEP43, SLC19A1, LDHA, MAGI3, GPATCH2L, ZNF3, CEP70, UNC119, OTUB2, AGO2, MYLIP, SCG3, SLAMF9, OSBPL2, ABRAXAS2, SLC67A2, HNRNPD, AVEN, CXCL8, GCLC, MCOLN2, SF3A1, FGR, PPARA, FCGR1A, CD68, DESI1, NCF4, RARS1, ICAM1, CD83, CILK1, GPR137B, TRAF6, MIDEAS, PDE1A, ZC3H8, SPI1, HK1, CXCL11, CSN2, TRPC6, EPHA7, AKT1, RALB, IMMP2L, DKC1, RAB30, FCAR, RGCC, HADHA, CD53, C1QTNF1, VSIG4, NRXN3, STK4, RPGRIP1, PPP1R3C, MILR1, CREBL2, AP3S1, CD80, SETDB1, INHBA, YWHAH, TFE3, FBP1, GLO1, RFX7, RRAS2, SYNJ2BP, POP4, MMP9, CLEC4F, LCP2, TBXA2R, MYBPC1, EXOSC8, ZRANB3, VDAC3, SPATA20, SPAST, NCF1, CXCL2, WDPCP, IL17RB, AMIGO1, PRDM1, ARHGAP24, AKAP10, VCAN, EHD2, UMOD, TUBD1, OTUD3, RAP1B, ADCY3, TRMT61B, DTX1, THOP1, SFXN3, MYO1E, MRPS31, DNTT, PYCARD, CASP4, MYOM3, R3HDM4, SOCS3, ZNF777, GGCT, GPATCH2, TRAPPC11, NPEPPS, TES, NEFL, NUP153, NT5DC1, WSB2, DDX31, SQOR, ZCCHC7, CNTFR, SUPT3H, ZBTB5, TRPA1, DNAJB6, SOX15, DISP1, MAT2B, RNF214, ASAH1, SPPL2B, DRD5, PLEK, TDO2, TAF1B, MYF6, KLHDC2, PDE6A, LYPD1, SLC45A2, CUL4B, PAIP1, SBDS, EPS15L1, MORF4L2, RNF216, ALOX5AP, BNIP3, WDR76, IDNK, MRPL32, AP3M1, NAXD, CLIC4, S100A9, RFNG, MAPK8IP3, SNX16, PTAFR, DHRS4, SLC7A1, ADGRE1, CTLA4, C1QA, C1QB, ABRA, CSF2RB, DGKD, TBC1D20, RSU1, SYTL1, MON1B, RHOG, PARPBP, DMGDH, MORC4, ZSCAN31, NAT10, ALDH1A1, STAT6, SKI, MXI1, SLC25A14, CLDN11, DECR2, YPEL5, DNAJB12, CXCL10, CHRNE, FGGY, FLVCR2, KIF9, SACK1D, GMFG, ZNF134, PHOSPHO2, ZNF547, CADM3, AGFG1, HDHD3, HSPH1, MAP2K4, GOLPH3L, AIDA, SFT2D3, GFPT1, POLA2, OSBPL9, PPME1, ASF1A, MEFV, TMEM101, BAG4, FRMD5, DHX32, APP, ATMIN, UBXN4, CD5L, CNOT4, RFC2, TMOD1, ANAPC16, UBE2D3, EIF2S2, RPGR, INSIG2, SUMO2, TNFRSF25, ARL8B, S100A11, ZNF583, YIPF5, RAB3C, SEC14L2, SNX9, IGF2BP3, MRC1, RALGPS2, SPP1, CSNK1G2, RNF8, EMC8, ARF1, AP5M1, MED22, POLR3D, P2RX7, PLSCR3, TTC19, BFSP2, ZSCAN29, LPL, PHC1, AK2, TP53I3, PRRT1, ADAM12, PLPP3, HAPLN1, TRIM47, TIAM1, ZSCAN26, TBX19, CD14, SPARCL1, IRAG2, VSTM1, KCMF1, ZNF200, CAMTA2, OLR1, HDAC7, PRF1, TERF2, NRXN1, RAB37, NIF3L1

Column: oncotarget-07-74120-s002.xlsx-Morula-Gene
Caption: in Figure 1A and 1B. The greatest activation wave was found at 8-cell stage (**Supplementary Table S1**)
Genes (1516): NTMT1, P3H4, ETV2, ICOSLG, N4BP2L1, TNFRSF12A, PPP1CA, PHB1, MLXIP, PMAIP1, CHI3L2, CCT7, LRP8, PTGR2, PEX19, GOT1, CPSF1, GIMAP1, DACT2, MRPS23, PCBP3, VAMP8, RPL15, TMEM139, LRIG1, RCE1, EIF3I, ARHGDIG, ZFYVE21, LCAT, SDR39U1, TFPI, WBP1, PSME4, MAPKAPK5, NT5C3A, MRM2, SLC25A39, ATP6V1E1, GSTZ1, GCHFR, MIX23, BEND6, GNG3, FRMD8, PEX11B, LSM3, SLC15A2, CHST2, FETUB, SPSB4, MTDH, ACP1, CCDC15, DRAM1, LGALS4, DTNB, SPARC, ALG8, GPRC5C, AGTR1, TMX4, TNNC1, SRSF1, RBX1, DTNA, AK3, DENND6B, SPPL3, TMED10, KDM2B, MME, USE1, NME4, ZFTRAF1, KCTD1, PFDN2, SLC12A4, GMNN, CLPTM1, NAA40, EMC2, MRPL28, RNF26, RCC1, MARCO, TTBK2, DCHS1, ABHD16A, AFAP1L1, APLN, CDHR2, GPR162, RING1, MRPS24, PGM1, SLPI, MRPL35, SS18L2, RPL22, APOL3, DCPS, SLC4A7, SCAMP2, ACER3, FLT3, GFUS, NIT1, FAM162A, NACA, TSLIG3C, PPIL2, RPS10, DAD1, WDR18, FKBPL, NPL, PHB2, MRPL27, MESD, TET3, SERPINH1, SNX17, NAXE, POMGNT2, SH3BGRL3, IL18BP, BRAF, EIF3G, CCL25, TIMM8B, CABP4, SP140, MAVS, RPLP1, CAPN2, PIPOX, DHRSX, GRTP1, KDM4A, PIGO, AP2A1, QRSL1, FN1, MSH6, BCL7C, GPCPD1, LDHB, KAT5, STAG2, GAS2L1, AKAP12, KRT5, UBE2S, PRLH, UBA52, TAFA5, KLHL13, F2RL2, IL18R1, GPBAR1, NUDT14, ATP6V0D1, COPS9, KLF13, RHBDD2, COX17, TRIM21, ZER1, RPL6, PSMD7, TOM1, TRAPPC5, MRPL24, PSTK, MIPEP, ZNF350, KCNJ2, MDH2, COMMD9, LAT, DCTPP1, PPP1R15B, GALT, PRKAR2A, RNASEK, CD81, ZSCAN21, RPS24, AKR1B10, MAP3K6, PCK2, AP1S1, IFITM1, OGA, TMEM183A, SMDT1, ECSIT, ATP6AP2, UQCC5, PSMD14, LRRC20, GGACT, PRELP, ASPDH, PSMC1, MRPS15, FARSA, PNMT, TMCO1, IMMT, IMPACT, EHD3, RPL18A, PPIA, GNGT2, SSBP1, ATP5MC3, KYAT3, DNAJC22, ATIC, PTGFRN, MOV10, ZNF577, PLGRKT, GTF2I, IFI35, HERC6, LAGE3, CFL1, MYO7B, ITGAM, HEBP1, NDRG2, LYVE1, PRXL2C, KXD1, ELMO2, FKBP10, ENO3, SFRP5, BCS1L, MBL2, MAF1, KRT1, GNB1, ENDOG, RPL10, ST3GAL4, COL9A2, CDK4, NPBWR2, NDUFAF6, NDUFA9, LPAR2, WDFY1, POU2F1, TUBGCP2, MBTPS1, EIF2S1, SCNN1A, CMIP, MDP1, EMC6, RAN, MRPL3, AP1M2, SPNS1, PKMYT1, RABEP1, DCAF10, COL26A1, SLC66A2, SPATA2, RNF128, IGIP, CCDC102A, SNRPA, AFP, MRRF, NFKBIZ, CYP2S1, RUNDC1, BAP1, CABLES1, ARFIP2, PSMA7, CD99, ATP5PB, AP1AR, BAG1, RND3, PRDX2, RABGGTA, OTULIN, SLC25A1, TIMP4, UAP1L1, SH2D6, AARS1, L3MBTL2, DRC8, ZC3H13, RFC5, MRPL40, MMADHC, GUK1, NDUFB9, ARL6IP5, MVB12A, SLC25A3, MRPL55, PXMP2, SUSD4, SLC37A4, MXD3, MYLK2, DNAH5, RLBP1, CDC37, PARP1, FAS, GLDC, GGTA1, SLC30A2, DYNC2I2, ATP5IF1, EPB41L1, ACR, UQCRQ, INTS11, MTCH1, ERGIC3, SLC46A1, RNASEH2A, COMMD3, SUMF2, ALG5, NDRG1, ADCK5, GOLT1A, EIF3CL, IDH3A, NARS1, CASP3, MRPS18B, RPS26, AQP3, ATP6V0E1, LAMTOR1, IDH3G, UGGT1, NDUFV3, TMEM50A, DUSP26, GALNT1, TPGS1, ATPAF2, TCEA2, POMP, CAPG, TMEM203, RPS6KA1, ATP6AP1, PPIL1, PLD1, ADGRD1, SCN1B, CCDC136, HDAC8, EMC7, MRPL2, KLF8, TFEB, PAOX, RENBP, CLDN19, CLDN6, WWP1, GYS1, OAZ1, UPK2, BZW1, PMEPA1, CETN3, PHLDB3, TSSK3, HSPD1, NFS1, PPM1K, ALG3, LOXL4, YIPF1, GLIPR2, MRPS25, STN1, LAP3, SNX3, UBE2B, SERINC2, FAM181A, NDUFV1, PTPA, CCDC71, IVD, RNASE1, SPRYD4, CMTM3, SLC6A8, CCDC61, COL6A1, PRPF40B, USP39, XYLT2, DOCK10, MEA1, CCDC149, PSMD2, GMFB, MDFI, PRKD3, CD59, ARFGAP3, CDC123, MRPS2, ZNF782, ZNF235, ZNF800, DST, THUMPD3, ZDHHC23, RNASE10, SGCA, TMEM131, RBM7, ABTB1, UBALD1, MYCN, MRPL42, ISM1, SDHD, EDF1, TMEM87B, APBB3, CRBN, RHNO1, CDC16, PSMA1, LMF1, NDUFS3, NDUFB8, HCFC1R1, ECHDC1, SSRP1, CHAF1B, LRRC28, TMEM237, HNRNPH2, MYO18A, ACADVL, MRPL11, CHCHD5, CSF3, TULP3, AARS2, SPIB, SLC15A1, EID1, MSANTD2, GKN2, ATP5PO, MCL1, AAMDC, SLC39A8, EFHD1, MRPL53, RRAD, DUS2, TAPBPL, SMG6, BPI, NOP53, TTC12, HNF1A, HNRNPLL, MRPL34, TMEM9, SAP18, TIMP1, STK16, RPL34, RPL13A, ATP5MF, VTI1B, ARPC5, SHROOM3, RBM39, IL6ST, CCL20, PROC, UBE2A, FCSK, FHL3, DDX1, HSPB3, VPS11, SCPEP1, RMI2, CACNA1B, ST7, XYLB, BRMS1, CXCL3, TPRKB, PLSCR4, CX3CL1, GARNL3, PHF19, HECTD3, PDCD6IP, EGLN1, SLC71A2, FCF1, ADK, TSPO, PDCD1, PCDH12, SERF2, CC2D1B, PSMG3, BCL2L13, LGALS3BP, SLC6A17, ZC3H14, DGKZ, TOMM20, FARS2, TRMT1, IL13, CPXM2, GK, HEXIM1, ADRA2A, DNAJC11, LPAR4, FTH1, PSMB9, PRUNE2, PEBP1, GAMT, CSRNP1, GRB10, MIEF1, PI4K2A, EIF3M, PYCR3, PON2, P2RY13, FASTKD4, TMED2, INS, HSPE1, FKBP8, SNX7, EMC4, CYC1, PDGFB, MRPL58, SMG1, SSR4, CLPP, OPCML, SHBG, MRPL46, AKIRIN1, CREB3L4, BLOC1S2, NDUFS8, C2, ARFRP1, DKKL1, POLE4, GATAD1, NME6, HSD11B1L, RNF5, PTP4A3, FGFRL1, RPS4Y1, TRIM2, PCID2, HMGCL, TASOR, MGST1, POU5F1, LCTL, AIFM1, ZNF213, PSMC2, MLF2, DYNLRB1, CES2, NDUFS7, ATP6V0D2, FUOM, GH1, MRPS18A, TP53, RSPO3, NAPG, RPL8, RPS6, CTRB1, AMIGO3, NSMF, PSMC4, RPL23, RPL14, RASA3, MAGEF1, PSMB2, NDUFA5, ATXN7L1, GFM1, IMPDH2, GUF1, MTFP1, HADHB, HPS6, COX5B, KIAA1217, METTL1, ZCCHC17, ARV1, DNAJC19, FUZ, SLAMF6, ZYG11B, CTSV, TRIM5, E2F6, PTPN9, RPL30, TPRG1L, OXLD1, BCAS4, STARD3, UGT2B11, PPP2R5C, BLVRB, APOBR, SLMAP, ECI1, SMIM1, TLE1, SLC25A5, CASTOR2, HAND1, ZNF48, ACP5, STATH, CRIP2, GNGT1, TAX1BP3, PWWP2A, NIT2, CAPZA2, PSME3, RACK1, CA5B, DTX3L, EXOC3L2, STARD7, UBE2E3, STX16, DGCR6, YIF1A, AZIN1, OSBPL5, AGPAT4, ZNF555, ATP5F1C, HECTD1, MRPS11, SRSF2, PECAM1, ESYT2, CD320, SH2D3A, SLC38A2, MAP6D1, TNNI3, NME2, COL1A1, RBM14, DPAGT1, TGM2, RNF170, USP5, MANEAL, WDR45, GZMB, MRPL48, ATP6V1B1, CCT3, FHOD1, LYPD3, OIP5, LARS1, TSLIG1, HARS1, ADGRF5, LARP1, EIF4EBP1, CIT, ALDOA, COIL, CHCHD2, NAA10, PAIP2, TPRN, CD69, TRARG1, SDHB, FABP7, HSPA12B, IFITM5, CUX1, DCTN3, FLNB, SPC24, PIGC, COX8A, STARD3NL, RHPN1, LACTB2, MRPS5, CIAO2A, GAP43, RAB34, RPL22L1, B3GAT3, RCC2, SCARA5, PSMB4, AIF1L, CCL1, RAD23B, ERCC1, SLC7A5, PCOLCE, PRSS12, ASL, AMELY, MYCBP, PREP, FKBP3, RRM2, POP5, ATAD3A, A2M, PNLIP, TMEM141, TAPBP, COA8, PHKA1, ELP3, CLEC11A, RPS27A, MYOT, PRKCG, COL4A1, MPC2, TBL2, ZBTB17, ROBO4, NDUFS2, PDZD11, AFF1, TFR2, MCRIP2, DGKA, RAB11FIP3, ITIH2, ZNHIT1, MZT1, ZDHHC4, HIBCH, LAMA5, AIPL1, AGPAT5, SYNGR2, TMEM219, CHRNB4, PSMB3, KCNK17, TUBGCP3, RGS19, CENPT, ACSM5, EFHD2, CDC42EP4, INPP5D, IDH1, CHP2, ECHS1, NDUFB7, MMP14, CSPG4, TCP11L2, SH3BP2, VPS51, MANBA, PTPN6, STX6, POLDIP2, DNAJC24, MRPL41, SLC9A5, LHB, SPTSSA, PROP1, SLC39A7, C1R, IREB2, RPL39, NDUFS5, MTRF1, SCOC, TRPC4, RPH3A, MMP3, PDCL3, ATP5F1D, DEDD2, DUOXA2, POLR2L, ARHGEF19, MOCS3, SLC29A1, ADSL, MT2A, PTER, DHRS13, SPON2, MRPS26, GPAM, PGLS, ALDOB, TRAPPC6A, ROMO1, HAO1, PTS, EIF3A, ENOPH1, ATP6V1H, UTS2R, COPS3, RPL17, EEFSEC, HNRNPA0, RBMS2, FKBP11, MRPL45, COMMD5, COPS5, STIP1, CXCL14, RHPN2, P2RY10, HDAC2, PHPT1, TIMM8A, DLX3, SHPK, CLEC2D, RNASEH2C, AKNA, MYL12A, GNMT, TRPT1, VWCE, SNCB, TMOD3, UBAC1, UBXN1, MSN, GPR153, GPI, UBE3B, ATP6V1D, GGA1, HERC5, AIP, BCAP31, WDR83OS, PEF1, PON3, TXN2, TIMM17B, ANAPC2, EXOSC4, EDNRA, DHRS11, TIA1, CNPPD1, C1S, PRXL2B, PECR, PCSK6, ACOT8, MED11, PRCP, MTHFD2L, IGFALS, PRMT9, GRAMD1A, RTF1, SBNO2, AP2A2, RDH8, PLPP6, LARS2, ARPC2, TRUB2, UQCR10, CCDC28B, UQCC1, COX7B, CRYL1, MAPK12, EPYC, PDXK, BOLA1, RPA2, MRPL36, NSL1, NFE2, IL6R, DMP1, BTF3, GNG2, RPL28, NDUFB5, SLC2A5, ABHD11, FUNDC1, AP1G1, CCHCR1, NDUFS6, TXNL4A, TMA16, IVNS1ABP, LYPLA2, CD9, AFG1L, RCVRN, FADD, ACSF3, COA5, CCDC85C, UQCRFS1, TGM3, SMPD1, BTF3L4, GNPDA1, RPL7L1, ANXA2, SLAMF8, TPM4, NARS2, DZIP1, PROKR2, MERTK, CPNE1, CLPB, BCDIN3D, BPTF, MRAS, PSMF1, MRPL21, EXOSC6, MYL11, TARS1, METTL5, SLC71A1, DDOST, GPS1, CCDC90B, PIK3R6, RPL38, CYB561D2, TPPP, MANBAL, ACAA2, NAA25, TMEM234, ZSWIM4, HPS1, RPSA, ACSM2A, S1PR1, PSMG2, STEAP3, GJB5, ABCD4, SLC39A1, SLC27A6, CARD9, TMEM254, ELOVL6, RPL4, GPKOW, DTYMK, CCT6A, CDH26, PSME1, DDX39B, COG1, MEAF6, RAC2, MPZL2, AHSP, ASAP2, RTP3, HGSNAT, IGK, PDLIM7, SST, NET1, CCDC158, AIMP1, MIA, RHEB, SLITRK1, UGP2, PPP2R5D, VWA8, IGFBP2, MRPL50, ATP5MC2, AKAP5, EEF1D, RPL27, AP5S1, DPYSL3, DNTTIP1, MRPS17, FBXL15, PRODH, OPTN, BCKDHA, PREB, UBL7, MYO19, RPL32, HSF2BP, RAB27A, SND1, VPS28, CITED2, QTRT1, SELENOO, DMAC2, CLTB, RBM8A, PRMT3, GRK6, ERI3, DPM2, DERL3, ARRB1, NUPR2, NANS, SLC29A3, UQCRC1, KREMEN2, NDUFC1, SARS2, SVOP, AURKAIP1, NDUFB3, NAT9, PTPRS, FCHSD2, ACOX1, CNGA1, PPA2, NAB2, KLHL2, DLC1, FUNDC2, WTAP, UQCRB, AUH, MMP7, XPO7, PHF10, TTN, TUFM, MGARP, ZDHHC12, DARS2, RPL37A, DEGS1, TJP2, PCDHA13, BCKDK, DBP, TRA, LAMTOR2, ATP7B, ZGPAT, EEF1A1, UNC5A, ATP5PD, EEF2KMT, NDUFB11, TP53I11, MYL2, NR1H3, ROGDI, SDHAF2, TMEM258, PGAM1, COPS6, KARS1, OST4, METTL27, DNAJC4, PRRX2, MTX1, NAP1L4, EIF2B3, SLC4A11, PAK1, LRRN4CL, DRC3, TMEM147, RPS5, PTPRN2, DNAH11, PIGW, GTF2IRD1, SLC35A4, KLK4, ARHGAP9, FBP2, MARVELD1, MRPL10, CDH1, FBXW12, FIS1, NME1, UFC1, WDR36, GNB4, MBLAC2, RPS3, DDAH2, GPRC5B, B9D1, FOLR1, CHAD, CRYZ, FOXRED1, PRAF2, FAM78A, OXA1L, SLC5A11, SLC61A1, MRPL1, RNF208, ETFB, RELL1, NSFL1C, NUDT8, CFH, TMX1, PCSK1N, IGSF8, MYL1, GLG1, SRP9, CD28, EGFL7, POC1A, TMEM126A, CSF1, CYP4A22, RTN4, SPOCK2, RAB14, PSENEN, MLST8, HDDC3, MECR, SHARPIN, GATA6, UQCRC2, TMEM97, ACTC1, OTUB1, ATP6V1F, NDUFA8, FFAR3, ASXL1, UBAP2, SLC26A11, G6PC3, LGI4, NDE1, GLRX5, EPN2, ABCD1, SFTPB, FAM3C, ZNF326, FABP1, MAP3K20, HEATR5A, MOB3C, FANCA, ALDH3A2, MARCKSL1, YPEL1, PSMB6, PEDS1, UBE2G2, LYPLA1, KRTCAP2, WASHC3, CAPNS1, SREBF2, DOLK, LITAF, SLC6A19, TEAD3, EEF1B2, PRKCQ, PSMC3, RUVBL1, KRT76, WDR5B, SYNGR1, TOMM22, SNX1, ZNF12, DHRS7, NRM, CIST1, NDUFA7, GIMAP5, F12, EIF3F, DBI, GAREM2, AMZ2, YWHAQ, SCHIP1, MTX2, SIRT2, WNK2, BAK1, PRMT7, RPL11, SLC2A8, COQ6, PMPCA, CAPRIN1, COX7A2, TRMT61A, MPL, DEK, COL2A1, KAT8, RPS20, SLC35B1, RBCK1, SPTLC2, NPC2, KRT13, NUDC, PRSS16, SINHCAF, LY6G6C, PUS7, SDHA, YWHAB, ZBTB44, CDH5, FIBP, MFSD1, COQ5, SARAF, EXOC1, BLOC1S4, FUT4, GOLGA5, ISCA2, RESP18, DHRS7B, RABEPK, MTA3, GUCY2F, PAPOLA, OSTC, MRPS22, ATP6V1G1, TBC1D16, PRELID3B, CORO2A, DQX1, CYP21A2, ERP29, SH3BP4, GEMIN8, NDUFAF7, HDAC6, DHRS9, ARL2, ZFYVE26, ETHE1, UBL3, GNPTG, DCUN1D2, CADM1, HDDC2, CDC42EP3, G3BP1, IMPA1, USP48, PSMA2, DDRGK1, COMMD4, PDHA1, PCSK2, CHRM4, HSD17B8, KCNMB4, PMM1, ANAPC5, HSDL2, KCTD15, CSTB, NDUFA10, C1QBP, MST1, ZNF692, PITPNM1, FXN, TSPAN6, ADCYAP1R1, ANXA5, ADRB3, EIPR1, MAT1A, NAA38, JMJD8, PPP1R16B, CENPB, LPAR1, PSMA3, KYNU, SLC25A4, SRSF6, FTCD, KRT7, BRCA1, PLN, CFD, TMED9, RNF187, NOTCH4, RPS29, GPR108, GUSB, NSUN5, RNF44, VMA21, CD48, TMEM102, COX6B1, TRAPPC1, TEAD4, MRPL12, CD36, TOMM5, RPN1, SLC1A4, PLOD1, INO80C, S100A2, SSR2, SPA17, SHF, RPLP0, PSMB1, RASGRP4, PSMD13, NSUN4, NPFF, TNFRSF4, FBXW9, PIGT, CHRNA10, CDIP1, MON1A, IL6, IL2RB, RNF213, NADK, GHITM, SPIN1, MAN1A1, NDUFA2, PAFAH1B1, COX5A, ABO, NPPC, REG3G, FOXS1, MBLAC1, SIGMAR1, LPAR6, ROCK2, SMARCB1, PTPRCAP, HNRNPDL, PLOD3, SLC1A3, MICOS10, COL13A1, PPDPF, CHCHD10, BCHE, CCNDBP1, MRPS14, GNL3L, RELB, CXCR2, ATP5F1B, HOXB3, RBM18, LPCAT3, SLC6A9, BLTP3B, ANTKMT, HPCAL1, PRKCI, CMTM6, FKBP1A, RASIP1, QSOX2, PRKCD, DKK4, SIX5, PSMD8, HOXC5, TSPAN31, GCSH, PLP2, COA4, BMP2, EBP, GTF2H5, SEPHS2, ACADM, CHTF18, SAT2, TALDO1, GALK1, PCSK7, LAPTM4B, ACAP1, AHSG, ADSS2, SLITRK2, AP5B1, ALOX5, HMBS, CHST14, LHFPL6, CTDSP1, SLC39A4, ALAS2, MTCH2, UBQLN2, PXDN, BAD, WWC2, HDAC1, STUB1, CD22, BNIP3L, RUSC2, RPL21, HOPX, KCTD3, YIPF3, PINK1, SDHAF1, ISCA1, PSMB7, SUOX, UQCRH, NDUFC2, CNPY3, SUPT5H, PHACTR4, GET3, MIEN1, ARG2, EMC10, TM7SF2, HEG1
